Paper: PMC7962380
Source: Rummagene, which extracts columns of genes from supplementary tables. Genes are given as human symbols even where the study used another organism, and not in the table's order.

Column: 13567_2021_914_MOESM4_ESM.xlsx-JAX1_down_mAB_rescue-Summary_of_PRRSV-JXA1-downregulated-Mab-PN9cx3-reversed_genes
Caption: showed a reversal of this downregulation by mAb-PN9cx3 treatment (designated JXA1-downregulated-mAb-PN9cx3-reversed in Additional file **4**)  Additional file 4. Summary of PRRSV-JXA1-downregulated-mAb-PN9cx3-reversed genes. The transcript abundances were converted to transcripts per million (TPM) units, and rep1, 2 and 3 represent data from three piglets in the MOCK, JXA1 and JXA1/mAb-PN9cx3 groups
Genes (8): ACTG2 CELSR2 FAM120B GPAT3 PKIB RGS6 SCGB1A1 ZFAT

Column: 13567_2021_914_MOESM6_ESM.xlsx-Sheet1-Summary_of_PRRSV-HNhx-upregulated-Mab-PN9cx3-reversed_genes
Caption: that were similar to the MOCK levels (Figures 11A and B and Additional files **6**)  Additional file 6. Summary of PRRSV-HNhx-upregulated mAb-PN9cx3-reversed genes. The transcript abundances were converted to transcripts per million (TPM) units, and rep1, 2 and 3 represent data from three piglets in the MOCK, HNhx and HNhx/mAb-PN9cx3 groups
Genes (58): ABCA7 ADGRG5 ADRB1 AHDC1 ARRDC3 ATP8A1 BCL11B CAMK4 CCR3 CCR4 CD27 CD70 CDKN2A CENPN CRACR2A CTLA4 DEPDC1 EDNRB EOMES ERCC4 F2R FABP4 FANCI FASLG FCRL3 FKBP5 FOXB1 GRAMD1B GYPC HFM1 IGSF3 IPCEF1 KLHL4 KLRK1 LEMD3 MGAM MKRN2 MT3 NEURL1B NIPAL1 NLRC5 NMUR1 NT5E OAS2 OASL PAQR8 PCBP3 PCOLCE2 PSAT1 RPRML SAMD3 SCML4 SERPINF1 SERPINH1 SLC17A7 SLC7A8 TP73 TRAT1

Column: 13567_2021_914_MOESM3_ESM.xlsx-Sheet1-Unnamed_0
Caption: To better understand the mechanisms underlying the protective effects of mAb-PN9cx**3**  Additional file 3. Summary of PRRSV-JXA1-upregulated-mAb-PN9cx3-reversed genes. The transcript abundances were converted to transcripts per million (TPM) units, and rep1, 2 and 3 represent data from three piglets in the MOCK, JXA1 and JXA1/mAb-PN9cx3 groups
Genes (17): CA4 CCL2 CCR3 DAPL1 FCER1A GABPB1 GSG1L GSTA4 HPGD LAMC2 NIPAL1 OAS2 PAQR8 PKLR TAGLN XK ZBTB35
